Paper: PMC2992789
Source: Rummagene, which extracts columns of genes from supplementary tables. Genes are given as human symbols even where the study used another organism, and not in the table's order.

Column: zdb3247.nxml--Unnamed_0
Genes (11): CDKAL1, CDKN2B, HHEX, IGF2BP2, KCNJ11, KCNQ1, MTNR1B, SLC30A8, TCF7L2, VPREB1, WFS1
